Gene lists read by software from the paper's tables and supplementary files (Rummagene). Names were converted to human gene symbols, whatever the organism studied; row order is not kept.

Genes (14): ABCC8, KCNJ11, GATA6, GATA4, PTF1A, FOXP3, GLIS3, INS, SLC19A2, COQ9, EIF2AK3, GCK, ZFP57, NEUROD1
Column: DME-34-1000-s001.docx-0-Age_at_diagnosis_of_diabetes_weeks_median_IQR_n; DME-34-1000-s002.docx-0-Age_at_diagnosis_in_weeks_median_IQR_n
Caption: laboratory and confirmed to have monogenic aetiology for their diabetes before December 2015 (Table **S1**)  Table S1. Clinical characteristics and genetic aetiology of all 125 patients  Click here for additional data file

Paper: PMC5488205
